Paper: PMC6616584
Gene lists read by software from the paper's tables and supplementary files (Rummagene). Names were converted to human gene symbols, whatever the organism studied; row order is not kept.

Column: mmc2.xlsx-ANOVA_genes-Unnamed_6
Caption: Table S1. Genes and miRNAs Differently Regulated in LTED Cell Derivatives When Compared to Parental MCF7 (Either in the Presence or Absence of Estrogen), Related to Figure 1
Genes (2481): A1BG, A4GALT, AARD, ABCA12, ABCA2, ABCB8, ABCC11, ABCC2, ABCC3, ABCC4, ABCC5, ABCC6, ABCC8, ABCG1, ABCG2, ABHD1, ABHD12, ABHD17B, ABLIM2, ABLIM3, ABTB1, ABTB3, ACD, ACKR3, ACOT6, ACOXL, ACP6, ACSL1, ACSS1, ACTR3B, ACTR3C, ACTRT3, ADA, ADAM2, ADAM8, ADAMTS19, ADAMTS9, ADAP1, ADCK2, ADCY1, ADCY4, ADCY7, ADCY9, ADGRE2, ADGRG1, ADGRG2, ADGRV1, ADIPOR2, ADIRF, ADM, ADORA1, ADORA2B, ADRA2A, AEBP1, AFAP1L2, AGBL2, AGK, AGPAT2, AGPAT5, AGR2, AGR3, AHCYL2, AHNAK2, AHR, AHRR, AIFM3, AIG1, AK6, AKAP12, AKR1B1, AKR1B10, AKR1B15, AKR1C3, AKR1E2, ALDH1A3, ALDH4A1, ALDH7A1, ALDOC, ALOX15, AMDHD1, AMHR2, AMMECR1, AMN1, AMOT, AMOTL1, AMPD1, AMY1C, ANG, ANKH, ANKRD11, ANKRD12, ANKRD22, ANKRD34A, ANKRD37, ANKRD42, ANKRD9, ANO7, ANOS1, ANTXR1, ANTXR2, ANXA1, ANXA3, ANXA6, ANXA9, AOPEP, AOX1, AP3S1, APBA2, APCDD1, APOA1, APOBR, APOC1, APOL6, AQP3, AQR, ARC, AREG, ARF6, ARHGAP1, ARHGAP11A, ARHGAP11B, ARHGAP18, ARHGAP21, ARHGAP22, ARHGAP26, ARHGAP32, ARHGAP4, ARHGDIB, ARHGDIG, ARHGEF10L, ARHGEF26, ARHGEF3, ARHGEF37, ARHGEF4, ARHGEF40, ARID5A, ARL3, ARL4A, ARL4C, ARL4D, ARL5B, ARMC10, ARMC9, ARMCX1, ARMCX2, ARMH4, ARNT2, ARPC1B, ARSB, ARSD, ARSJ, ARTN, ASAH1, ASAP3, ASB16, ASB9, ASCL2, ASGR1, ASMTL, ASPHD1, ASPRV1, ASRGL1, ASS1, ATF3, ATF7IP2, ATG101, ATG12, ATG2A, ATG4C, ATL1, ATOH7, ATOH8, ATOSB, ATP11A, ATP11C, ATP1B1, ATP2A3, ATP6V0A1, ATP6V0A4, ATP6V1C1, ATP6V1G2, ATP6V1H, ATP7A, ATP7B, ATP8A1, ATP8A2, ATP8B2, ATXN1, AUNIP, AURKB, AUTS2, AZIN2, B2M, B3GALNT1, B3GNT3, B3GNT8, B4GALT1, BACE1, BAG2, BAIAP3, BARD1, BARX2, BASP1, BATF3, BCAM, BCAP29, BCAR3, BCAS1, BCAS3, BCAT1, BCKDK, BCL11B, BDH1, BEGAIN, BEND6, BEND7, BEST4, BET1, BEX4, BHLHE40, BHLHE41, BICDL1, BLACAT1, BMF, BMP2K, BMP5, BMP7, BMPER, BNIP3L, BNIPL, BORA, BPNT1, BPNT2, BRD3OS, BRI3BP, BRINP3, BST2, BTBD9, BTC, BTG2, BTN2A2, BTNL9, BUD23, C11orf52, C12orf42, C1GALT1, C1QL4, C1QTNF6, C1orf115, C1orf21, C1orf226, C2CD4A, C2orf72, C2orf81, C3orf52, C5AR2, C6orf141, C6orf52, C8orf48, C9orf40, CA11, CA14, CA2, CA4, CA5A, CA8, CAB39L, CABCOCO1, CABYR, CACFD1, CACNB3, CACNG1, CACNG4, CADM1, CALML5, CALU, CAMK2D, CAMK2N1, CAMK2N2, CAMTA1, CANT1, CANX, CAP2, CAPG, CAPN2, CAPN5, CAPN8, CAPS, CAPS2, CAPZA2, CAPZB, CARD14, CARD19, CARD9, CARHSP1, CASK, CASP10, CASP2, CASP4, CASP5, CASP8, CASTOR1, CATSPER3, CATSPERB, CAV1, CAV2, CBFB, CBLL1, CBY2, CCDC106, CCDC107, CCDC110, CCDC112, CCDC136, CCDC149, CCDC180, CCDC183, CCDC191, CCDC196, CCDC24, CCDC3, CCDC59, CCDC63, CCDC71L, CCDC82, CCDC85A, CCDC88A, CCDC88B, CCL15, CCL17, CCL28, CCN5, CCNB1, CCNB2, CCNI2, CCNO, CCNP, CCNYL1, CCR1, CCR10, CD24, CD244, CD302, CD36, CD44, CD47, CD9, CDC25B, CDCA7L, CDH12, CDH15, CDH24, CDIN1, CDK19, CDK6, CDKL1, CDKL3, CDKL5, CDR2, CDYL2, CEACAM6, CECR2, CELSR2, CENPA, CENPH, CENPK, CENPL, CEP120, CEP162, CEP41, CEP85L, CERCAM, CERS2, CERS4, CFAP119, CFAP161, CFAP184, CFAP206, CFAP251, CFAP263, CFAP300, CFAP36, CFAP418, CFAP96, CFHR4, CGA, CGN, CGNL1, CHAC1, CHAC2, CHADL, CHCHD3, CHCHD7, CHCT1, CHD9, CHKA, CHMP4C, CHRD, CHRM1, CHST11, CHST15, CHST3, CHST7, CHST8, CIBAR1, CIDEC, CIMAP1B, CISH, CITED2, CKAP4, CKLF, CLCN2, CLCN4, CLCN5, CLCNKA, CLDN15, CLDN7, CLEC2D, CLEC3A, CLEC3B, CLGN, CLIC4, CLIP2, CLMN, CLN8, CLPSL1, CLPSL2, CLSTN2, CLSTN3, CLTC, CLU, CMPK2, CMTR2, CNEP1R1, CNFN, CNKSR3, CNNM1, CNNM2, CNOT12, CNTD1, CNTNAP2, COBL, COL11A2, COL12A1, COL13A1, COL16A1, COL18A1, COL1A1, COL24A1, COL27A1, COL4A2, COL4A5, COL5A1, COL6A1, COL7A1, COL9A2, COL9A3, COLGALT2, COPS8, COPS9, COPZ2, COQ2, CORO1C, COXFA4L3, CPAMD8, CPEB4, CPLX1, CPLX3, CPN1, CPNE2, CPNE3, CPNE4, CPQ, CPS1, CPSF4, CPT1A, CPXM2, CRABP2, CRACD, CRACR2A, CRCP, CREB3L2, CREB3L4, CREG2, CRELD2, CREM, CRISP2, CRISPLD1, CRKL, CRLF1, CROT, CRY1, CRY2, CRYBG2, CRYBG3, CRYM, CRYZL1, CSAG1, CSAG3, CSGALNACT2, CSNK1A1L, CSNK2A2, CST3, CST5, CST6, CSTA, CSTPP1, CT45A5, CTAG1A, CTDSPL, CTF1, CTSC, CTSD, CTSH, CTSO, CTSV, CTSZ, CUEDC1, CUL1, CUX1, CWC27, CXADR, CXCL12, CXXC4, CYBB, CYBRD1, CYFIP2, CYP1A1, CYP1A2, CYP1B1, CYP26A1, CYP2J2, CYP4F11, CYP4F12, CYP4F22, CYP4Z1, CYP51A1, CYREN, CYSRT1, DAB2IP, DACH1, DACT3, DBF4, DBN1, DBNDD2, DBNL, DCAF4, DCAF5, DCDC2, DCLRE1C, DCPH1, DCUN1D2, DDIT4L, DDR1, DDX60, DDX60L, DEGS1, DEMA1, DENND11, DENND2B, DENND2C, DENND2D, DENND3, DENND5B, DEPDC1B, DEPDC4, DEPDC5, DEPTOR, DESI1, DGAT2, DGKA, DGLUCY, DHRS12, DHRS3, DHRS4, DHRS4L2, DHTKD1, DHX29, DHX58, DIO1, DIPK1B, DIRAS1, DISC1, DISP2, DLD, DLG4, DLK1, DLL1, DLX3, DMBX1, DMRTA1, DMTN, DNAAF19, DNAAF4, DNAH1, DNAH11, DNAH5, DNAI1, DNAI7, DNAJA2, DNAJB6, DNAJB9, DNAJC1, DNAJC12, DNAJC2, DNAJC22, DNASE1L2, DNMBP, DNPEP, DOCK10, DOCK11, DOCK4, DOK1, DOK7, DPH3, DRAM1, DRC12, DRD4, DSC2, DSCAM, DSPP, DTX3L, DUS4L, DUSP2, DUSP4, DUSP5, DYNLRB2, DYRK4, EBAG9, EBF4, ECE1, EDA, EDNRA, EEF1E1, EEF2KMT, EFCAB3, EFCC1, EFEMP1, EFHD1, EFNA5, EFNB2, EFNB3, EFS, EGLN2, EGLN3, EGR3, EHD1, EHD2, EID3, EIF2AK2, EIF3E, EIF3J, EIF4A2, ELAC1, ELAPOR1, ELAPOR2, ELF4, ELOVL2, ELOVL4, ELOVL5, ELP3, EMC10, EMC2, EMC7, EMC9, EMID1, EMILIN3, EML5, EMP1, ENDOD1, ENHO, ENO2, ENPP5, ENTPD2, ENTPD3, ENTREP1, ENY2, EPAS1, EPB41L4A, EPB41L5, EPDR1, EPHA1, EPHA3, EPHA4, EPHA8, EPHB3, EPHB4, EPHB6, EPHX2, EPHX4, EPN3, EPOR, EPPK1, EPS15, EPS8, EPS8L1, ERBB2, ERBB3, ERBB4, ERCC8, ERGIC1, ERI1, ERMAP, ERN1, ERP27, ERRFI1, ESR1, ETF1, ETNK1, ETNPPL, ETS2, EVA1C, EXOC7, EXT1, EXTL1, EZH2, FAAP24, FABP6, FADS3, FAH, FAM110B, FAM110D, FAM151B, FAM161B, FAM167B, FAM169A, FAM171B, FAM178B, FAM185A, FAM209A, FAM20C, FAM221B, FAM234B, FAM25A, FAM3B, FAM3C, FAM47E, FAM53C, FAM81A, FAM89A, FANK1, FARP1, FAS, FAT1, FAXC, FBLIM1, FBLN1, FBP1, FBXL20, FBXL4, FBXO25, FBXO27, FBXO3, FBXO41, FBXW10B, FCHO1, FCMR, FCN2, FCRLB, FER, FERMT1, FFAR2, FGF12, FGF13, FGF7, FGFBP2, FGFR1, FGFR2, FGFR3, FGFR4, FGGY, FHDC1, FHIP1A, FHOD3, FKBP10, FKBP11, FKBP7, FLCN, FLNB, FLRT3, FLT3, FLVCR2, FMN1, FMNL2, FMO5, FNDC3B, FOLR1, FOS, FOXA1, FOXD3, FOXI1, FOXO1, FOXO4, FOXO6, FOXP3, FOXR1, FRAS1, FREM2, FRK, FRMD3, FRMD4A, FSD1, FSIP2, FST, FSTL5, FTHL17, FUOM, FXR1, FXYD3, FXYD5, FYB2, FZD1, FZD2, FZD4, FZD6, G6PD, GAB1, GAB2, GABARAPL1, GABPB1, GABRA3, GABRP, GADD45B, GAGE7, GAL3ST1, GALC, GALNT12, GALNT14, GALNT16, GALNT4, GAMT, GANC, GAREM1, GARIN5A, GARNL3, GASK1B, GATA4, GCC1, GCGR, GCHFR, GCNT1, GDAP1, GDNF, GDPGP1, GEMIN2, GFPT1, GFRA1, GGACT, GGT6, GGTLC1, GHDC, GHR, GIN1, GINS3, GIT2, GJA1, GJA3, GJB2, GJD3, GLCE, GLI1, GLIS2, GLMP, GLOD5, GLYATL1, GLYATL2, GMIP, GMPPB, GMPR, GNA14, GNAI1, GNB4, GNG8, GNGT1, GOLM1, GOT1, GP1BB, GPATCH4, GPC5, GPC6, GPM6B, GPR137B, GPR160, GPR180, GPR20, GPR87, GPRASP1, GPRC5B, GPRC5C, GPX8, GRB10, GRB7, GREB1, GREB1L, GRHL3, GRIK3, GRIN3B, GRM4, GRPEL2, GRPR, GSAP, GSC, GSDMB, GSG1L, GSN, GSTA4, GSTK1, GSTM1, GSTM2, GSTM3, GSTM4, GSTO2, GSTT2, GSTT2B, GTF2A2, GTF2H2C_2, GUCA1B, GUCY1A1, GUCY1A2, GULP1, GUSB, GXYLT2, GYG2, H1-0, H1-1, H2AC16, H2AC25, H2AC6, H3C3, H4C11, H4C12, HAAO, HACD1, HAUS2, HCAR1, HDAC10, HDAC4, HDAC5, HDGFL1, HEATR3, HEATR5A, HEBP1, HECW2, HEG1, HELZ2, HERC5, HERC6, HFE, HGD, HGSNAT, HID1, HIPK2, HIVEP3, HLA-A, HLA-C, HLA-DQB1, HLA-DQB2, HLA-DRB1, HLA-DRB4, HLA-DRB5, HMBOX1, HMCN1, HMGB3, HMGCS2, HMGN5, HMMR, HMOX1, HNMT, HOGA1, HOXA11, HOXA3, HOXA4, HOXB13, HOXB2, HOXB6, HOXB9, HOXC11, HOXC13, HOXC4, HOXC6, HOXC8, HOXD8, HP, HPCAL1, HPN, HPX, HR, HS1BP3, HS2ST1, HS6ST3, HSD17B11, HSF4, HSP90B1, HSPA13, HSPA9, HSPB1, HSPB8, HTR1F, HTR2C, HTR7, HYOU1, IAPP, ICAM3, IDH1, IER3, IER5L, IFI27, IFI27L2, IFI44, IFI44L, IFI6, IFIH1, IFIT1, IFIT5, IFITM1, IFITM10, IFITM3, IFNL3, IFRD1, IFT56, IGDCC3, IGFALS, IGFBP2, IGSF1, IGSF3, IGSF5, IGSF9B, IKBKE, IL10RA, IL11RA, IL15RA, IL17C, IL17RE, IL19, IL1R1, IL1RAP, IL1RN, IL20, IL20RB, IL24, IL27RA, IL37, IL6ST, IMMP2L, IMPDH2, INA, INAVA, INF2, ING4, INHBB, INMT, INO80, INPP5A, INPP5D, INPP5J, INSL3, INSR, INSYN1, INTS6, INTS9, IQCJ-SCHIP1, IRF1, IRF7, IRF9, IRS1, IRX2, IRX4, ISG15, ISG20, ISM1, ISOC1, ISYNA1, ITGA2, ITGB5, ITPKB, ITPR1, ITPRIPL2, JADE2, JAG1, JAK2, JAK3, JHY, JPH1, JUP, KALRN, KANK2, KATNAL2, KATNBL1, KAZN, KBTBD3, KBTBD4, KCNC1, KCNJ13, KCNJ14, KCNJ8, KCNK13, KCNK2, KCNK5, KCNK6, KCNMB4, KCNN2, KCNN4, KCNS3, KCTD1, KCTD11, KCTD12, KCTD8, KDM1B, KDM5B, KHDRBS3, KIAA0319L, KIAA1217, KICS2, KIF12, KIF13A, KIF13B, KIF21B, KIF5B, KIF5C, KIFC3, KISS1R, KLC3, KLF13, KLF4, KLF5, KLF6, KLF7, KLHDC7B, KLHL13, KLHL2, KLHL4, KLK11, KLK12, KLK6, KLK8, KNSTRN, KPNA7, KRR1, KRT1, KRT14, KRT15, KRT16, KRT17, KRT18, KRT23, KRT24, KRT32, KRT8, KRT83, KRT86, KRTAP3-1, KRTAP4-7, KRTAP5-8, KYNU, LAMB1, LAMB2, LAMC1, LAMP3, LARGE1, LARP1B, LCN12, LDAF1, LDAH, LDHD, LDLRAD4, LDLRAP1, LDOC1, LEAP2, LEF1, LFNG, LGALS1, LGALS3BP, LGALS7, LGMN, LHFPL2, LHFPL6, LHPP, LHX1, LIFR, LIMCH1, LIMK1, LIN7A, LINGO1, LIPH, LITAF, LIX1L, LMBR1, LMCD1, LMNTD2, LMO2, LNP1, LNX1, LOC102723564, LOC728743, LONP2, LONRF2, LOXL1, LPCAT3, LPIN1, LRATD1, LRCH1, LRFN5, LRIF1, LRMDA, LRP12, LRP1B, LRRC27, LRRC37A3, LRRC45, LRRC56, LRRC75A, LRRCC1, LRRFIP1, LRRN2, LRRTM4, LSM8, LSMEM1, LURAP1L, LUZP2, LVRN, LY6D, LY6H, LYN, LYPD1, LYPD3, LYPD6, LYPD6B, LYPLA1, LYZL1, LYZL2, MAB21L4, MACC1, MACO1, MACROH2A2, MAFB, MAGEA1, MAGEA12, MAGEA2B, MAGEA4, MAGEA6, MAGEB17, MAGED2, MAGED4B, MAGI1, MAGI3, MALL, MALRD1, MAML3, MAN2A2, MANEAL, MANF, MANSC1, MAP1B, MAP1LC3BP1, MAP2K3, MAP2K6, MAP3K1, MAP3K11, MAP3K12, MAP3K13, MAP3K20, MAP3K4, MAP6D1, MAP9, MAPK10, MAPK11, MAPK6, MAPK8IP2, MAPK8IP3, MARCKS, MARS2, MARVELD1, MAST1, MAT1A, MATCAP2, MATN2, MATN3, MB, MB21D2, MBLAC1, MBOAT2, MC1R, MCAM, MCEE, MCF2, MCIDAS, MCOLN3, MCUR1, MDGA1, MDGA2, ME1, ME2, ME3, MECOM, MEGF6, MEIS2, MEIS3, MELTF, MESP1, MESP2, MEST, MET, METAP1D, METRNL, MFAP2, MGAT5B, MGLL, MGP, MGST1, MIA3, MICAL1, MICOS10-NBL1, MID1, MIMS2, MINDY4, MIPEP, MISO1, MKLN1, MMD, MMP15, MMP16, MMP23B, MMP24OS, MMP25, MMP9, MMRN2, MMUT, MND1, MNS1, MOCS1, MOCS2, MORC4, MORN3, MORN4, MOSPD3, MPHOSPH6, MPI, MPPED1, MPPED2, MPZL2, MRPL1, MRPL15, MRPL52, MSMB, MSMO1, MSMP, MSRA, MSRB2, MSX2, MT1A, MT1E, MT2A, MTBP, MTDH, MTERF1, MTHFD1L, MTHFD2L, MTMR11, MTMR7, MTPN, MTSS1, MTUS1, MTX3, MUC20, MUC4, MUCL1, MUSTN1, MXD4, MYBL1, MYEOV, MYNN, MYO15A, MYO15B, MYO1B, MYO1F, MYO1G, MYOF, MZB1, N4BP2L1, NAA15, NAB2, NADK2, NAMPT, NANOS1, NAP1L5, NAPEPLD, NAT1, NAT2, NAV2, NBEA, NBPF6, NBR1, NCAM2, NCAPG2, NCKAP5, NCMAP, NCOA7, NCR3LG1, NDRG1, NDRG2, NDUFAF3, NDUFAF6, NEDD4L, NEDD9, NEIL1, NEIL3, NEK9, NEURL1B, NFIX, NFKBIB, NFKBIZ, NGDN, NGEF, NHERF2, NHSL1, NICN1, NIPAL3, NKAIN1, NKAIN4, NKD2, NLRX1, NME5, NMI, NMNAT2, NOL4L, NOP10, NOPCHAP1, NOS1AP, NOS3, NOTCH1, NOTCH2, NOTCH4, NPAS3, NPC1L1, NPEPPS, NPHP3, NPL, NPNT, NPR2, NPR3, NPRL2, NPTN, NPY1R, NPY5R, NQO2, NR3C1, NR3C2, NR4A2, NR6A1, NRBP2, NRCAM, NRF1, NRIP1, NRL, NRP1, NSMCE3, NT5C2, NT5DC3, NTF4, NTN1, NTNG2, NTSR1, NUDCD1, NUDT16, NUDT5, NUDT7, NUF2, NUMA1, NUP205, NUP42, NUP58, NUP93, NUSAP1, NXPH3, NXPH4, NYNRIN, OAF, OAS1, OAS2, OAS3, OAT, OBSCN, OBSL1, OCEL1, ODAM, OGFRL1, OLFM1, OLFM2, OLFML3, OPHN1, ORAI3, ORC3, ORC5, ORMDL3, OSBPL6, OSBPL7, OSBPL9, OSCP1, OSGIN2, OSR2, OTP, OTUD6B, OTUD7A, OTX1, OVGP1, OXER1, OXR1, P2RX2, P3H4, P4HA2, PABPC1L2B, PACSIN1, PAG1, PAK1, PAK6, PALM, PALM3, PALMD, PAPLN, PAQR3, PARD3, PARP10, PARP12, PARP14, PARP8, PARP9, PATE2, PATL2, PAX8, PAX9, PBX1, PBX4, PBXIP1, PCBD2, PCBP4, PCDH10, PCDH11Y, PCDH19, PCDH7, PCDH9, PCDHA11, PCDHA12, PCDHA7, PCDHB16, PCDHB2, PCDHB4, PCDHB9, PCDHGB7, PCM1, PCNX2, PCP2, PCP4, PCTP, PDAP1, PDCD2L, PDE10A, PDE1A, PDE2A, PDE3B, PDE4A, PDE4B, PDE4DIP, PDE6A, PDE6B, PDE7A, PDE7B, PDGFA, PDGFB, PDGFC, PDIA2, PDIA3, PDIA4, PDIA5, PDIA6, PDK2, PDLIM3, PDP1, PDS5B, PDSS1, PDZD2, PDZK1, PDZRN3, PEDS1, PELI1, PEPD, PEX11A, PEX6, PFDN2, PFKFB2, PGBD1, PGBD5, PGGHG, PGLYRP2, PGM2L1, PGM5, PGPEP1, PGR, PHEX, PHF21B, PHLDA1, PHLDA2, PHLDB3, PHOSPHO2, PI15, PIDD1, PIERCE1, PIGK, PIK3IP1, PIK3R1, PIM3, PIP, PIP4K2A, PIP4P2, PIP5K1B, PITPNC1, PITPNM2, PITPNM3, PJA1, PKIA, PKIB, PLAAT2, PLAAT3, PLAC8L1, PLAGL1, PLAU, PLCD3, PLCD4, PLCE1, PLD1, PLD2, PLEKHA2, PLEKHA4, PLEKHA5, PLEKHB1, PLEKHF1, PLEKHF2, PLEKHG2, PLEKHH2, PLEKHJ1, PLEKHS1, PLIN2, PLIN4, PLIN5, PLK2, PLK4, PLLP, PLOD3, PLPP1, PLPP3, PLSCR1, PLSCR4, PLXDC2, PLXNA4, PLXNB1, PMEL, PMEPA1, PML, PMP22, PNKD, PNMA5, PNMA6A, PNPLA3, PNPLA7, PNRC1, PODNL1, PODXL, POF1B, POFUT4, POGLUT3, POLR2J, POLR3G, POMT1, POPDC3, POR, PPARD, PPFIBP1, PPID, PPIH, PPIL2, PPM1E, PPM1J, PPM1K, PPM1L, PPM1N, PPP1R27, PPP1R35, PPP1R3B, PPP1R3C, PPP1R3F, PPP2CA, PPP3CA, PPP6R2, PPT1, PRAG1, PRAME, PRCP, PRDM16, PRDM6, PREB, PRH2, PRICKLE2, PRKAA2, PRKACB, PRKAG2, PRKCA, PRKCD, PRKCE, PRKRIP1, PRNP, PROC, PROCA1, PROCR, PRODH, PROM2, PROS1, PRR15L, PRR23B, PRR5, PRRG1, PRRG2, PRRT2, PRRT3, PRSS16, PRSS23, PRTFDC1, PRUNE2, PSCA, PSMC2, PSME1, PSME2, PTDSS1, PTDSS2, PTER, PTGER2, PTGER3, PTGER4, PTGR1, PTGS1, PTK2B, PTP4A1, PTPN14, PTPN21, PTPN22, PTPRCAP, PTPRG, PTPRJ, PTPRU, PVALB, PVR, PVRIG, PWWP3B, PXMP4, PXYLP1, PYCARD, PYDC1, RAB11FIP4, RAB1B, RAB26, RAB30, RAB33A, RAB36, RAB3IL1, RAB40B, RABGAP1L, RABL2A, RADIL, RADX, RAMP1, RAP1GAP, RAP2C, RAPGEFL1, RAPH1, RARA, RASA3, RASD1, RASEF, RASGEF1A, RASGRP1, RASIP1, RASL10A, RASL11A, RASL11B, RASSF5, RB1CC1, RBIS, RBL2, RBM24, RBM8A, RBP5, RBPMS, RCAN1, RCOR2, RDH10, RDH12, RDX, REC8, REEP6, RELL2, REPS2, RET, RETREG1, RETREG2, RFC2, RFESD, RFK, RFPL1, RFPL2, RFTN1, RFX5, RGPD1, RGS22, RGS5, RHBDF1, RHBDL2, RHBG, RHCG, RHOB, RHOBTB2, RHOBTB3, RHOQ, RHOU, RHPN1, RIBC1, RIDA, RIGI, RIIAD1, RILPL2, RIMBP3, RIMS2, RIMS4, RIN1, RIN2, RINT1, RIPK2, RIPOR3, RLN1, RLN2, RMDN1, RMND1, RNASE4, RNASEH1, RND3, RNF14, RNF144A, RNF157, RNF19B, RNF208, RNF213, RNF32, RNF4, RNF7, RNFT1, ROBO1, ROR1, ROR2, RORC, ROS1, RPL28, RPL7, RPRM, RPS6KA1, RPS6KA2, RPS6KA3, RPS6KA5, RPS6KA6, RPS6KL1, RRAGD, RRAS, RREB1, RRM2B, RRP15, RSAD2, RSPH1, RTEL1, RTL5, RTN2, RTN4R, RUNDC3B, RUNX1, RUNX1T1, RUNX2, RWDD2A, S100A1, S100A10, S100A4, S100A6, S100A7, S1PR3, SACK1A, SACK1B, SACK1E, SACS, SAGE1, SALL4, SAMD4A, SAMHD1, SAR1B, SARDH, SARM1, SASH1, SATB1, SBDS, SBK1, SCARA3, SCARA5, SCARF2, SCHIP1, SCIN, SCMH1, SCN4B, SCN8A, SCNN1A, SCUBE2, SCX, SCYL2, SDC1, SDC3, SDCBP, SDF2L1, SEC11C, SEC14L4, SEC23B, SEC24A, SEC24D, SEC61A2, SELENBP1, SELENOM, SELENOP, SEMA3C, SEMA3D, SEMA3F, SEMA4A, SEMA4C, SEMA4D, SEPHS1, SERPINA1, SERPINB8, SERPINF1, SERPINH1, SESN3, SETBP1, SEZ6L2, SFMBT2, SGCE, SGCG, SGK1, SGMS2, SGO2, SGPP1, SGPP2, SGTB, SH3BGRL2, SH3PXD2B, SH3TC1, SHANK2, SHC4, SHISA4, SHISA9, SIAH1, SIDT1, SIK3, SIM2, SIPA1, SIPA1L2, SKA1, SKAP1, SLAIN1, SLC12A2, SLC12A5, SLC12A7, SLC12A9, SLC13A3, SLC16A2, SLC16A3, SLC16A4, SLC16A5, SLC16A9, SLC19A2, SLC1A1, SLC1A2, SLC1A3, SLC22A5, SLC23A1, SLC24A3, SLC25A18, SLC25A23, SLC25A32, SLC25A36, SLC25A48, SLC26A1, SLC26A2, SLC26A5, SLC27A1, SLC27A6, SLC30A3, SLC31A1, SLC35C1, SLC35F1, SLC35F5, SLC35F6, SLC37A1, SLC37A3, SLC3A2, SLC41A2, SLC41A3, SLC44A1, SLC44A3, SLC49A3, SLC4A10, SLC4A11, SLC4A8, SLC52A1, SLC52A3, SLC5A8, SLC6A14, SLC7A5, SLC7A8, SLC9A2, SLC9A5, SLC9A6, SLC9D1, SLCO2A1, SLCO3A1, SLCO4C1, SLIT1, SLIT3, SLITRK4, SLPI, SLURP1, SMAD3, SMAD6, SMAD9, SMARCD3, SMARCE1, SMCO2, SMCO4, SMIM1, SMIM13, SMIM22, SMO, SMOC2, SMOX, SMPD1, SMPDL3B, SMTN, SMURF1, SNCG, SND1, SNED1, SNX21, SNX24, SNX25, SNX33, SOBP, SOCS2, SOCS3, SOHLH2, SORBS1, SOWAHB, SOWAHC, SOX13, SOX3, SOX4, SOX6, SOX9, SP100, SP5, SP9, SPAG4, SPANXA1, SPANXC, SPART, SPATA20, SPATA24, SPATA2L, SPATA9, SPATS2L, SPCS3, SPEG, SPIDR, SPINK4, SPMAP2, SPMIP5, SPMIP6, SPRED1, SPSB1, SPTB, SQOR, SRA1, SRARP, SRC, SRCIN1, SRGAP1, SRP19, SRPX, SRRM4, SSBP1, SSBP4, SSC5D, SSH1, SSH3, SSR1, SSR3, ST3GAL1, ST3GAL5, ST6GALNAC2, ST6GALNAC6, ST7, ST8SIA4, ST8SIA6, STARD4, STAT1, STAT6, STAU2, STEAP3, STIL, STK17B, STK31, STMN1, STON1, STON2, STOX2, STRA6, STX1A, STX4, SULF1, SULT2B1, SUMF1, SUPT16H, SUSD2, SUSD3, SUSD4, SVOPL, SYBU, SYCP2, SYDE1, SYNDIG1, SYNE1, SYNE2, SYNGR1, SYNGR2, SYNJ2, SYNPO, SYNPO2, SYNPO2L, SYT1, SYT7, SYTL4, TACC1, TAF13, TAFA2, TAFA5, TAGLN, TAP2, TAPBPL, TAPT1, TARP, TASOR2, TBC1D1, TBC1D16, TBC1D2, TBC1D4, TBL1X, TBX1, TBX3, TBX4, TBX6, TCAF2, TCAP, TCEA1, TCEA2, TCEA3, TCF12, TCF7L1, TCHH, TCN1, TCTA, TDG, TEKT4, TENM3, TENT5C, TESC, TESK2, TET2, TEX22, TEX30, TFAP2A, TFAP2C, TFAP2E, TFEB, TFF1, TFPI, TGFA, TGFB3, TGFBI, TGFBR2, TGFBR3, TGM1, TH, THAP5, THBS1, THNSL2, THRA, TIAM2, TIGAR, TIMP1, TIMP2, TIMP3, TINCR, TLCD2, TLE1, TM2D2, TM4SF1, TM7SF2, TM7SF3, TM9SF1, TMBIM4, TMC7, TMEM106A, TMEM117, TMEM139, TMEM141, TMEM150C, TMEM154, TMEM167A, TMEM168, TMEM178B, TMEM209, TMEM210, TMEM235, TMEM237, TMEM25, TMEM266, TMEM31, TMEM38B, TMEM44, TMEM45A, TMEM51, TMEM64, TMEM68, TMEM86A, TMEM87A, TMEM8B, TMOD2, TMPO, TMPRSS2, TMPRSS4, TMSB15A, TMSB4X, TMT1A, TMTC1, TMTC4, TMX4, TNFAIP8, TNFRSF10C, TNFRSF11A, TNFRSF11B, TNFRSF14, TNFRSF18, TNFSF10, TNFSF13B, TNNC2, TNNI2, TNPO3, TNS2, TNS3, TNS4, TNXB, TOB1, TOM1L2, TP53I11, TP53INP1, TP53TG3, TPBG, TPM2, TPMT, TPRA1, TPST1, TRABD2B, TRAF5, TRAK1, TRAK2, TRAM1L1, TRAPPC13, TRDMT1, TRH, TRIM24, TRIM3, TRIM31, TRIM32, TRIM36, TRIM38, TRIM45, TRIM46, TRIM5, TRIM54, TRIM56, TRIM7, TRIP6, TRIQK, TRMT10A, TRPC1, TRPS1, TRPV6, TSEN15, TSGA10, TSKU, TSPAN1, TSPAN10, TSPAN12, TSPAN15, TSPAN3, TSPAN33, TSPAN5, TSPAN9, TSPO2, TSPYL5, TTC21A, TTC28, TTC7A, TTC9B, TTLL9, TTYH1, TUBA3C, TUBA3D, TUBB8, TUBGCP5, TXNDC15, TXNL4B, TXNRD1, TXNRD2, TYRP1, TYW1, UAP1L1, UBE2E2, UBE2QL1, UBE2T, UBTD1, UBXN2B, UCN2, UFSP2, UGCG, UGT1A6, UGT1A8, UGT2B10, UGT2B15, UGT8, UHRF2, ULK2, ULK4, UNC5C, UNC5CL, UPK1A, UPK2, UPK3B, UPP1, UQCRB, USB1, USH1G, USP11, USP18, UST, UTP15, UTP23, UTRN, VAMP8, VAT1L, VAV3, VCF2, VCPIP1, VCX2, VCY, VDAC1, VEGFA, VEGFC, VEPH1, VGF, VIM, VIPR1, VIRMA, VMAC, VMO1, VPS13B, VSIG10L, VTCN1, VWCE, VWDE, VWF, VXN, WASF3, WASHC5, WDFY2, WDFY4, WDR41, WDR74, WDR89, WFDC2, WIPF1, WNK2, WNT3, WNT3A, WNT6, WWC2, WWOX, WWP1, XAF1, XAGE2, XG, XK, XPOT, XRCC3, XTBD1, YBX3, YME1L1, YPEL3, YWHAZ, ZBED8L, ZBTB10, ZBTB21, ZBTB42, ZBTB7B, ZBTB8A, ZC3H14, ZC3HC1, ZCCHC2, ZCCHC24, ZDBF2, ZDHHC14, ZDHHC2, ZDHHC8, ZFP2, ZFP3, ZFYVE28, ZG16B, ZIC2, ZIC3, ZIC4, ZIC5, ZKSCAN5, ZMAT4, ZMYND8, ZNF107, ZNF114, ZNF138, ZNF165, ZNF185, ZNF189, ZNF202, ZNF219, ZNF23, ZNF236, ZNF25, ZNF286A, ZNF287, ZNF319, ZNF331, ZNF354A, ZNF385B, ZNF397, ZNF438, ZNF469, ZNF541, ZNF544, ZNF608, ZNF703, ZNF704, ZNF706, ZNF770, ZNF777, ZNF800, ZNF814, ZNF827, ZNF846, ZNF880, ZNF92, ZSCAN12, ZSCAN21, ZSCAN25, ZSCAN29, ZSWIM3, ZYX
